Paper: PMC8866485
Source: Rummagene, which extracts columns of genes from supplementary tables. Genes are given as human symbols even where the study used another organism, and not in the table's order.

Column: 41419_2022_4618_MOESM2_ESM.xlsx-Sheet1-Unnamed_1
Caption: HUVECs treated with 250 nM TS5-p45 for **1**  Supplementary Table S1
Genes (12): CTH, SMAD7, SAT1, NUCLEOLIN, CLU, TGFBR3, PAK1, ATF3, TGFB2, ERBB2, GAPDH, MGMT

Column: 41419_2022_4618_MOESM4_ESM.xlsx-Sheet1-Unnamed_1
Caption: apoptotic ECs under TS5-p45 treatment via RNA-seq. In total, there are 1054 downregulated and 95**3**  Supplementary Table S3
Genes (26): GSN, LGALS3, ERBB2, SMAD7, CLU, CCND2, CFLAR, MMP2, PAK1, CASP1, CTH, PLAT, KRT18, TGFB2, HMOX1, BCL2L11, BRCA1, MGMT, GPX1, TGFBR3, ROCK1, ISG20, ATF3, SAT1, DNAJA1, DDIT3
